Paper: PMC10954651
Source: Rummagene, which extracts columns of genes from supplementary tables. Genes are given as human symbols even where the study used another organism, and not in the table's order.

Column: 41419_2024_6603_MOESM1_ESM.pdf-2-OLIG1
Genes (9): SOX2 TUBB3 RBFOX3 GFAP PTPRC OLIG2 PDGFRB ENG ACTA2
